Gene lists read by software from the paper's tables and supplementary files (Rummagene). Names were converted to human gene symbols, whatever the organism studied; row order is not kept.

Genes (129): CREB3L2, CREB1, RXFP4, VEGFA, GNB2, PIK3R2, RXFP2, CREB5, COL3A1, MAPK10, ATF6B, MAP2K2, NFKBIA, GNB1, GNAI1, GNG8, SHC1, GNG2, MAPK9, GNGT1, GNG12, NOS3, SHC4, GNB3, GRB2, VEGFC, SOS2, GNG4, ATF4, GNG3, PIK3CD, EGFR, MAPK1, COL1A1, AKT2, GNG7, SHC2, NFKB1, COL4A1, HRAS, PRKACB, PIK3R1, ATF2, SHC3, PLCB1, MAP2K1, TGFBR1, TGFB1, RXFP3, MAP2K7, VEGFD, GNG5, GNG13, GNB4, CREB3, JUN, GNAI3, GNAO1, PIK3CB, PLCB4, COL4A4, SOS1, MAPK13, PRKACG, PRKCA, MMP2, COL4A2, NRAS, MAP2K4, TGFBR2, MAPK11, MAPK8, ARRB2, ADCY2, PRKACA, CREB3L1, GNAS, MMP1, NOS1, AKT1, PLCB2, PLCB3, ADCY8, ACTA2, ARRB1, GNG11, MMP9, PIK3R3, GNG10, ADCY4, GNAI2, KRAS, NOS2, RXFP1, COL4A6, INSL3, SRC, PRKCZ, GNGT2, ADCY6, RELA, SMAD2, ADCY9, MAPK3, PIK3CA, GNB5, AKT3, ADCY5, RLN3, RLN1, COL4A5, MAPK12, ADCY1, CREB3L4, RLN2, GNA15, FOS, VEGFB, COL1A2, EDN1, ADCY7, INSL5, CREB3L3, COL4A3, MMP13, MAPK14, RAF1, ADCY3, EDNRB
Column: 12864_2021_8126_MOESM3_ESM.xlsx-Relaxin_signaling-Relaxin_signaling_pathway

Genes (143): MAPK12, MAPK3, MAP2K1, FZD7, FGFR2, KLF4, JAK1, MAPK14, AKT1, INHBE, ESX1, KAT6A, PCGF2, OTX1, GSK3B, FZD9, WNT4, ISL1, APC, STAT3, LIF, CTNNB1, ZFHX3, INHBC, BMPR1B, FZD3, WNT1, APC2, PIK3R3, ID2, WNT3, LEFTY2, NRAS, SMAD2, WNT6, DVL2, SMAD1, AKT3, SKIL, AXIN2, FZD10, FZD1, LIFR, PIK3CD, JAK3, HOXA1, WNT3A, NEUROG1, WNT11, WNT8B, HOXD1, DLX5, PIK3R1, TBX3, ACVR1C, BMPR1A, POU5F1B, SMARCAD1, ONECUT1, NANOGP8, SMAD9, FZD6, ZIC3, ACVR2A, MYC, FGFR4, DVL1, MAPK13, WNT9A, WNT16, RIF1, IL6ST, RAF1, WNT5B, FZD4, TCF3, SETDB1, HAND1, INHBA, ID3, PCGF1, NODAL, MYF5, WNT2B, DUSP9, FZD2, HESX1, WNT7A, GRB2, SMAD3, INHBB, SMAD4, KRAS, AXIN1, PIK3CB, SOX2, PIK3R2, POU5F1, HOXB1, BMPR2, PCGF3, PCGF5, WNT10B, LEFTY1, IGF1, FGF2, MAP2K2, MAPK11, WNT9B, MEIS1, FZD8, FZD5, ID1, WNT5A, JARID2, WNT2, IGF1R, FGFR3, SMAD5, JAK2, REST, AKT2, PCGF6, COMMD3-BMI1, ACVR2B, WNT8A, NANOG, LHX5, PAX6, WNT7B, DVL3, TCF7, ACVR1, ID4, FGFR1, ACVR1B, BMI1, ESRRB, MAPK1, HRAS, PIK3CA, WNT10A, BMP4
Column: 12864_2021_8126_MOESM3_ESM.xlsx-PluripotencyInStemcells-Signaling_pathways_regulating_pluripotency_of_stem_cells

Genes (354): BDNF, TSC1, GSK3B, ITGA7, CREB3L4, CHUK, PRKCA, MYC, ANGPT1, THBS2, INSR, ITGB5, FLT1, CSF1, PPP2R5C, GNG4, MAGI2, SGK1, EFNA1, MTOR, CREB5, LAMA2, GNB5, PDGFD, COL9A2, LPAR5, AKT3, FLT3LG, YWHAG, IFNA10, PTK2, ITGA6, LAMC1, F2R, FGFR3, INS, GNG13, G6PC3, IFNA1, GRB2, RELA, CCND1, COMP, COL6A3, EFNA2, EIF4E2, RPS6KB2, RPTOR, HSP90AA1, IL2RB, IFNA13, TLR2, LAMB2, FGF22, GNG10, GNG2, LAMA4, CCND3, NOS3, PPP2R1B, ATF6B, COL6A1, COL6A2, FGF2, GNG12, PPP2R5B, ITGA2B, RPS6, ITGB8, CSH2, CD19, RAF1, IFNA6, CRTC2, LPAR3, CHRM2, YWHAZ, GNB4, IL2RG, PPP2R5E, PPP2R3C, PIK3R1, EFNA3, GH1, VEGFD, PPP2R1A, C8orf44-SGK3, THBS1, LAMA1, HGF, CDKN1A, ITGA4, FGF18, GNG8, LAMA5, PPP2CA, VEGFA, IL4R, ITGAV, FGF1, G6PC1, FGFR1, YWHAQ, LAMB1, VEGFB, GYS1, PIK3CG, IL4, CSF3, LPAR1, MYB, MCL1, EFNA5, NGFR, ITGA5, IGF2, COL4A4, MAGI1, EIF4B, CREB3L2, FGFR4, G6PC2, PPP2R3A, BAD, SGK2, PDPK1, DDIT4, IL6, TGFA, YWHAH, PIK3R3, PDGFB, RBL2, FLT3, COL2A1, ITGB1, HSP90AB1, IL6R, TNR, PCK1, JAK2, NGF, CCND2, FGF17, EPO, KRAS, FOXO3, FGF19, IKBKG, PRL, CSH1, SYK, FGF4, PIK3AP1, PIK3CD, IL7R, TEK, ITGA2, FGF8, SPP1, CDK6, GH2, NTRK1, PDGFRA, COL4A2, PIK3R6, PPP2R3B, THBS4, ITGA9, EPHA2, TNXB, ERBB3, IFNB1, NTRK2, CHAD, GNG7, LPAR2, COL4A3, COL4A1, IGF1, PIK3R5, JAK1, BCL2L11, HSP90B1, FGF7, COL6A6, PIK3R2, ITGA8, STK11, IFNA14, CREB3, CREB3L3, FGF9, IL2, IFNA16, IL3RA, FGF3, MDM2, NRAS, TP53, PKN3, PPP2R2D, FGF21, COL9A1, FGFR2, PDGFA, ITGB3, ITGB6, AREG, PKN1, NFKB1, ANGPT2, FGF16, KIT, IFNA17, ITGA11, LPAR4, COL4A5, PPP2R5D, PTEN, IFNA8, RPS6KB1, GNG3, COL1A1, PIK3CB, AKT2, OSMR, PRKAA1, GNG5, JAK3, PDGFRB, GNG11, PGF, LAMA3, LAMC2, FGF23, GNB2, LPAR6, PRKAA2, TSC2, GHR, IFNA7, EPOR, RXRA, IFNA5, MAPK3, IKBKB, AKT1, IFNAR2, IBSP, THBS3, LAMB4, KITLG, COL9A3, TNN, BCL2, ERBB4, SOS2, TLR4, IL7, FGF10, PDGFC, PPP2CB, COL4A6, MLST8, CREB3L1, EGF, PIK3CA, GNB3, EFNA4, TNC, LAMB3, VWF, YWHAE, CCNE2, IGF1R, CDKN1B, MTCP1, FLT4, PKN2, PCK2, ATF4, PRLR, CDK4, EREG, TCL1A, CREB1, PPP2R2C, MAP2K1, ITGA1, CHRM1, CASP9, IFNA4, IL2RA, EGFR, IFNAR1, PPP2R2A, GNGT1, TCL1B, MAP2K2, ITGA10, FGF6, NTF4, RHEB, KDR, ITGA3, HRAS, FGF5, VEGFC, COL6A5, YWHAB, GNB1, IFNA21, CSF3R, ATF2, PPP2R2B, IGH, BRCA1, NR4A1, BCL2L1, RELN, EIF4EBP1, GNGT2, CSF1R, CDK2, CDC37, EIF4E, PHLPP1, LAMC3, NTF3, ITGB4, ANGPT4, ITGB7, EIF4E1B, PHLPP2, IFNA2, SGK3, PPP2R5A, THEM4, VTN, MAPK1, SOS1, MET, FASLG, FGF20, COL1A2, ERBB2, CCNE1, OSM, FN1, GYS2, RAC1, IRS1, IL3
Column: 12864_2021_8126_MOESM3_ESM.xlsx-PI3K-Akt-PI3K-Akt_signaling_pathway

Genes (147): LRP5, CDKN1A, WNT2B, SHC2, ARAF, FGF7, DVL3, HES5, GADD45B, FOS, FGFR1, MAPK1, NRAS, WNT3, JAG2, FGF17, FZD9, NOTCH1, JUN, DVL2, AXIN2, FLT4, BRCA1, FZD10, FZD1, TCF7L2, NFKB2, FGF4, FGF21, FRAT1, WNT10B, DLL1, WNT16, EGFR, FGF10, RPS6KB1, E2F1, CDK6, FZD5, RB1, GADD45A, HEY1, PGR, AKT1, GRB2, MTOR, FGF16, TP53, FZD6, FGF6, BAX, DDB2, GADD45G, TCF7L1, WNT10A, FZD3, APC, LEF1, BAK1, PIK3CA, ESR1, FGF23, RAF1, WNT7A, WNT5B, SHC3, GSK3B, TNFSF11, SOS1, PIK3R1, AKT2, AKT3, SHC4, AXIN1, ESR2, WNT8B, WNT2, FGF9, CSNK1A1, NOTCH3, CCND1, HRAS, PIK3CD, DLL3, TCF7, NOTCH4, FZD7, CTNNB1, ERBB2, SOS2, BRCA2, FGF5, MYC, WNT5A, NCOA1, SP1, PTEN, EGF, PIK3CB, CSNK1A1L, WNT7B, APC2, LRP6, PIK3R3, WNT3A, WNT11, IGF1, DLL4, E2F3, RPS6KB2, DVL1, SHC1, WNT8A, WNT9B, KIT, HEY2, FGF22, KRAS, FZD4, FGF2, POLK, WNT6, IGF1R, PIK3R2, NOTCH2, MAP2K2, FGF20, FGF18, HEYL, MAPK3, HES1, CDK4, WNT1, FRAT2, FGF19, FGF3, FZD8, WNT4, E2F2, FGF1, BRAF, NCOA3, FGF8, JAG1, WNT9A, FZD2, MAP2K1
Column: 12864_2021_8126_MOESM3_ESM.xlsx-BrestCancer-Brest_Cancer

Genes (162): IFNA6, PIM1, IL9R, IL2RB, IL15RA, PIK3CB, IFNA5, IFNL1, IL10, IL20RB, IFNG, SOCS5, IL13RA2, CTF1, IL23A, IL17D, IL2RA, PIK3CD, IL5, GHR, CISH, IL9, IL11, CSF3, IL2RG, CDKN1A, CSF3R, IFNA8, PIAS2, IL10RA, IL15, IL7, STAT5A, PDGFA, SOS1, IL12A, SOCS3, IL13RA1, MPL, IL10RB, RAF1, IL6R, IFNLR1, IL22RA1, PTPN11, LIFR, IFNB1, SOCS1, LIF, IL24, IL6, IL20, PIAS1, IL27RA, IL3, GH2, JAK3, IFNA7, STAT3, IFNA4, PIAS3, CSF2RA, IFNA21, MYC, STAT4, EPO, CCND1, PDGFB, SOCS4, CSH1, IFNA16, IFNGR2, GFAP, IL12B, CNTF, CNTFR, IFNL3, IL6ST, IFNW1, AOX1, IL5RA, CRLF2, PIK3R3, STAM, IL4R, IL12RB1, MCL1, IFNAR1, IL11RA, BCL2L1, IL21R, AKT1, PRL, AKT3, IL19, IFNA1, IFNAR2, OSM, BCL2, IL22RA2, SOCS2, PTPN6, CREBBP, PRLR, IL20RA, GRB2, AKT2, IL23R, SOCS6, CSF2RB, PIK3CA, CSF2, LEP, STAT2, PIAS4, EP300, TYK2, IL22, EPOR, GH1, IFNA13, SOS2, IL3RA, SOCS7, IL4, MTOR, PTPN2, EGF, LEPR, IL12RB2, PIK3R2, FHL1, THPO, JAK2, CSH2, IL21, IL7R, EGFR, STAM2, PDGFRA, IFNE, IFNK, CCND2, OSMR, IFNA2, TSLP, IL13, IL2, IFNL2, IFNGR1, IFNA10, IRF9, STAT6, HRAS, STAT1, CCND3, STAT5B, IFNA14, PIK3R1, PDGFRB, JAK1, IFNA17
Column: 12864_2021_8126_MOESM3_ESM.xlsx-JAK-STAT-JAK-STAT_signaling

Genes (160): TP53, CALM2, NBN, TSC2, CAPN1, IL1A, E2F1, SMAD3, SERPINE1, CCNA2, HLA-A, TGFBR2, KIR2DL2, CALML6, MYC, E2F4, RHEB, HRAS, GATA4, FBXW11, AKT3, NFATC3, CXCL8, MAP2K2, MAP2K1, LIN54, CALM3, HLA-C, IGFBP3, RAD1, PPP1CA, ETS1, ITPR1, RELA, PPP3CA, VDAC2, CHEK2, SQSTM1, CCNE2, MRAS, EIF4EBP1, FOXO3, MAPK11, PPP1CB, CAPN2, CCND2, TRPM7, CALML3, TRAF3IP2, KIR2DL1, TGFB3, RAD9A, HUS1, GADD45A, CCNA1, ITPR3, RRAS, ATM, MYBL2, SLC25A6, RBL2, MAP2K6, PPP1CC, HLA-F, PIK3R1, CDC25A, CHEK1, HIPK4, PIK3CA, RASSF5, MAPK3, MAP2K3, ZFP36L1, CALM1, GADD45G, HLA-E, PIK3CD, SLC25A4, CDK6, TGFBR1, RAD9B, VDAC1, CALML5, TSC1, AKT1, CALML4, TGFB1, RRAS2, CDK4, CDKN1A, MCU, MAPK1, CCNE1, MAPKAPK2, KIR2DL4, HIPK3, ITPR2, MTOR, ZFP36L2, E2F5, RBBP4, SLC25A31, NFATC4, CCNB2, CDK1, CCNB3, KIR2DL5A, PPP3R2, PTEN, PIK3R3, TRPV4, TGFB2, CCND1, KIR2DL3, NRAS, PIK3CB, RBL1, ATR, VDAC3, MAPK14, E2F2, FOXO1, CCNB1, PPP3R1, IL6, RAF1, NFATC2, FOXM1, MAPK13, BTRC, LIN52, HIPK1, PIK3R2, CACNA1D, CDKN2A, HLA-G, PPID, NFKB1, MRE11, RB1, KRAS, HLA-B, MDM2, SIRT1, E2F3, SMAD2, NFATC1, MAPK12, SLC25A5, CCND3, CDKN2B, CDK2, LIN37, PPP3CC, LIN9, PPP3CB, AKT2, GADD45B, RAD50, HIPK2
Column: 12864_2021_8126_MOESM3_ESM.xlsx-Cellular_senescence-Cellular_senescence

Genes (186): TFE3, H3-4, FLT1, LMO2, MMP3, REL, WT1, HOXA9, H3C1, MLF1, SLC45A3, PER2, ETV6, WNT16, ITGB7, TGFBR2, BAX, IGH, IGFBP3, SPINT1, H3C3, TP53, FOXO1, RXRA, SMAD1, ZBTB16, H3C14, KDM6A, PLAU, HDAC1, NTRK1, GADD45B, HMGA2, H3C4, ATM, BMP2K, CDKN1B, SSX2B, PAX8, H3C8, RUNX2, LYL1, MLLT1, JMJD1C, ETV5, NSD2, TCF3, BCL2A1, CCNA1, IL1R2, ELANE, PTCRA, KMT2A, CDK14, BIRC3, CCNA2, MDM2, H3C6, RUNX1, LDB1, H3C2, DEFA3, BCL6, TLX3, MEN1, SSX1, MLLT3, CEBPE, H3C13, MEIS1, IL3, TMPRSS2, BAK1, CEBPB, ETV1, MEF2C, PBX3, DOT1L, TLX1, DDIT3, MYCN, SIN3A, H3-3B, PAX5, MAF, PTK2, EWSR1, MYC, IL2RB, MMP9, SIX1, PAX7, NR4A3, JUP, AFF1, TRAF1, ZBTB17, FEV, SPI1, GADD45G, PPARG, H3-3A, PDGFA, ARNT2, CD14, MET, GADD45A, FLT3, H3-5, NFKB1, COMMD3-BMI1, HHEX, CDKN2C, SP1, ETV7, H3C12, POLK, CSF1R, ATF1, NCOR1, CCNT1, SSX2, ID2, CD40, KLF3, PRCC, BAIAP3, NUPR1, SS18, FUT8, IL6, SIX4, BCL11B, ERG, RARA, RELA, PLAT, GRIA3, CDKN1A, HDAC2, MAX, PAX3, CSF2, IGF1, NFKBIZ, DDX5, NGFR, H3C10, ELK4, H3C11, IGF1R, CDK9, ETV4, ASPSCR1, TAF15, RXRG, CXCL8, FUS, HPGD, TSPAN7, ITGAM, ZEB1, H3C15, RUNX1T1, FCGR1A, CCND2, H3C7, FLI1, CCNT2, HOXA10, MPO, CEBPA, DUSP6, MITF, RXRB, BCL2L1, PROM1, PBX1, BMI1, CD86, PML, EYA1, GZMB, HOXA11, SUPT3H, DDB2
Column: 12864_2021_8126_MOESM3_ESM.xlsx-TranscMisregInCancer-Transcriptional_misregulation_in_cancer

Genes (37): INSR, IRS1, PDPK1, IGF1, ATP1B3, NEDD4L, PRKCA, PIK3R2, SCNN1A, PRKCG, PIK3R3, NHERF2, ATP1B2, SCNN1G, ATP1A2, INS, KRAS, SFN, ATP1A3, KCNJ1, ATP1A4, MAPK3, PIK3R1, ATP1B1, PRKCB, FXYD2, SCNN1B, FXYD4, PIK3CA, PIK3CB, NR3C2, HSD11B2, SGK1, ATP1B4, PIK3CD, ATP1A1, MAPK1
Column: 12864_2021_8126_MOESM3_ESM.xlsx-AldostRegSodiumReabs-Aldosterone-regulated_sodium_reabsorptio

Genes (58): PIK3CD, CASP9, MAPK3, SOS1, CTNNA1, GADD45A, PIK3CB, CDKN1A, BRAF, MYC, NRAS, ARAF, BAK1, APC2, EGF, GADD45B, PTEN, PIK3R2, AKT2, AKT3, GSK3B, ILK, GRB2, PIK3R3, AKT1, MAP2K1, SOS2, GADD45G, AXIN2, MLH1, BAD, AXIN1, HRAS, POLK, MAP2K2, PDPK1, RAF1, TCF7L2, ERBB2, TCF7, CCND1, MAPK1, LEF1, KRAS, TP53, EGFR, CDH1, DDB2, CTNNA3, APC, PIK3R1, PIK3CA, CTNNA2, TCF7L1, ELK1, CTNNB1, BAX, FOXO3
Column: 12864_2021_8126_MOESM3_ESM.xlsx-EndometrialCancer-Endometrial_Cancer

Genes (62): IGF1R, PRKACG, IRS1, IRS4, ADCY3, CAT, FOXA2, EIF4EBP2, CRYAB, ADCY4, PRKAA1, RPTOR, ADCY2, PIK3CD, PIK3R3, HSPA2, PRKAG2, RPS6KB1, MTOR, AKT3, SOD2, HSPA1B, HDAC2, ADCY7, PRKAB2, RPS6KB2, PIK3R2, HSPA8, ADCY9, KRAS, NRAS, IRS2, INSR, AKT2, AKT1S1, IGF1, FOXO1, ATG5, HSPA1A, PIK3R1, INS, PRKAG1, PRKAG3, AKT1, PIK3CA, HSPA6, ADCY5, SIRT1, PRKACB, PRKAB1, HDAC1, HRAS, CLPB, HSPA1L, PRKACA, FOXO3, ADCY8, ADCY1, ADCY6, PIK3CB, SOD1, PRKAA2
Column: 12864_2021_8126_MOESM3_ESM.xlsx-Longevity_regulating_pathway-Longevity_regulating_pathway

Genes (66): RASSF5, RARB, PIK3R2, FOXO3, PIK3CB, PLCG1, RASSF1, MAPK1, E2F2, AKT1, SOS1, PRKCG, ERBB2, EGF, PDPK1, BRAF, GRB2, STK4, KRAS, RXRA, CDK6, EML4, CDK4, EGFR, RB1, PRKCB, CASP9, RXRB, STAT3, BAD, TGFA, AKT2, GADD45G, MAP2K2, MAPK3, FHIT, BAX, CDKN1A, ARAF, BAK1, TP53, RAF1, PIK3CA, E2F3, ALK, POLK, SOS2, PIK3R1, CDKN2A, CCND1, GADD45A, PRKCA, JAK3, HRAS, DDB2, PIK3CD, MAP2K1, PLCG2, STAT5A, NRAS, AKT3, STAT5B, RXRG, GADD45B, PIK3R3, E2F1
Column: 12864_2021_8126_MOESM3_ESM.xlsx-Non-smallCelllungcarncer-Non-small_Cell_lung_carncer

Genes (70): AKT3, FOS, PIK3CB, PRLR, MAPK11, KRAS, TH, CCND2, LHCGR, PIK3R3, AKT1, SHC1, HRAS, GSK3B, MAPK9, JAK2, TNFSF11, MAP2K1, MAPK13, LHB, MAPK3, ELF5, ESR2, SOCS1, INS, MAPK14, RAF1, PIK3CD, FOXO3, SOS2, SOS1, GRB2, SOCS5, CYP17A1, NRAS, ESR1, CGA, PIK3R1, GALT, SHC2, SOCS3, STAT1, STAT5A, AKT2, CSN2, CISH, SRC, RELA, PIK3CA, MAPK1, MAP2K2, STAT3, CCND1, SOCS4, SOCS2, TNFRSF11A, GCK, SHC4, NFKB1, STAT5B, SOCS6, IRF1, PRL, MAPK8, SOCS7, SLC2A2, SHC3, MAPK10, PIK3R2, MAPK12
Column: 12864_2021_8126_MOESM3_ESM.xlsx-Prolactin_signaling-Prolactin_signaling

Genes (76): E2F2, RAD51, BRAF, RALGDS, MAPK1, PIK3CA, ARHGEF6, BAK1, MAPK8, TGFBR2, EGFR, DDB2, BAD, VEGFA, CDC42, RPS6KB2, BRCA2, TGFB3, RAC2, RALB, SMAD3, RALBP1, GADD45B, PIK3R2, MTOR, STAT1, CCND1, PIK3CD, NFKB1, AKT3, PIK3R1, TGFB2, E2F1, ARAF, EGF, SMAD2, IKBKB, MAPK9, CDKN2A, CASP9, RALA, IKBKG, CDK6, BCL2L1, CDKN1A, CHUK, TGFB1, PLD1, MAPK3, ERBB2, E2F3, BAX, RAC1, RAC3, MAP2K1, RB1, GADD45A, RAF1, GADD45G, AKT1, POLK, PIK3R3, KRAS, AKT2, RPS6KB1, STAT3, TP53, RELA, PLD2, PIK3CB, TGFBR1, SMAD4, MAPK10, CDK4, TGFA, JAK1
Column: 12864_2021_8126_MOESM3_ESM.xlsx-PancreaticCancer-Pancreatic_cancer

Genes (76): HDAC2, CHUK, E2F3, CDK4, CDKN1B, MYC, BRAF, MAP2K2, PIK3CD, MECOM, CRK, TP53, E2F1, GAB2, GADD45A, TGFB2, MAPK3, GRB2, BAD, CTBP1, IKBKG, NFKB1, SMAD4, BAK1, SOS2, MDM2, POLK, PIK3R1, SHC2, NRAS, NFKBIA, SHC4, PIK3R2, AKT2, CCND1, KRAS, CDK6, RUNX1, HDAC1, IKBKB, DDB2, ABL1, MAP2K1, BCR, PTPN11, BCL2L1, TGFB3, SOS1, CTBP2, RB1, RELA, STAT5B, CRKL, GADD45B, CDKN2A, PIK3R3, SHC3, TGFBR2, BAX, CBL, TGFB1, ARAF, HRAS, PIK3CA, E2F2, MAPK1, GADD45G, SHC1, RAF1, PIK3CB, AKT1, SMAD3, CDKN1A, AKT3, STAT5A, TGFBR1
Column: 12864_2021_8126_MOESM3_ESM.xlsx-ChronicMyeloidLeukemia-Chronic_myeloid_leukemia

Genes (86): BIRC5, CYCS, PIK3CD, RHOA, AXIN2, MAP2K1, AXIN1, RAC3, EGF, NRAS, CASP9, TCF7, PIK3CA, RALGDS, JUN, GADD45B, TGFB1, EREG, POLK, PIK3R3, RALA, MTOR, CDKN1A, HRAS, MAPK8, BBC3, SMAD2, BAK1, MAPK9, SOS1, GADD45G, MAPK3, RALB, SMAD3, DCC, TGFBR1, CCND1, PIK3CB, BAD, TGFBR2, BRAF, RAC2, MSH2, RAF1, TGFB3, AKT2, APC, TGFA, PIK3R2, AREG, BCL2L11, GADD45A, RPS6KB2, EGFR, RPS6KB1, BCL2, MSH6, CASP3, KRAS, MAP2K2, BAX, AKT3, RAC1, MSH3, PMAIP1, AKT1, FOS, LEF1, ARAF, TP53, CTNNB1, GRB2, APPL1, PIK3R1, TGFB2, TCF7L1, APC2, DDB2, MYC, MAPK10, SOS2, MLH1, SMAD4, GSK3B, MAPK1, TCF7L2
Column: 12864_2021_8126_MOESM3_ESM.xlsx-ColorectalCancer-Colorectal_Cancer

Genes (89): RPTOR, ATF6B, PRKACB, PIK3CD, SOD2, RELA, EHMT1, ADCY7, CREB3L3, FOXO1, KL, TSC1, RHEB, PRKACG, EIF4E, RPS6KB1, SESN2, BAX, AKT1S1, PPARG, IRS4, ADCY6, FOXO3, CREB3L4, CREB5, ATG13, NRAS, APPL1, ADIPOQ, PIK3CB, PIK3R1, PRKAG1, ADCY5, CAMK4, CREB3L2, ADCY9, IRS2, PRKAA1, AKT3, PIK3R2, EIF4EBP1, RB1CC1, IGF1, AKT1, CREB1, EHMT2, PRKAG3, PIK3R3, TSC2, CREB3, CAT, ULK1, NFKB1, MTOR, ADCY2, ATF4, HRAS, PIK3CA, INS, ADCY1, AKT2, SESN1, STK11, CAMKK2, PRKACA, PRKAA2, PRKAB2, ADCY4, INSR, KRAS, SIRT1, TP53, SESN3, EIF4E1B, IGF1R, ATG5, PPARGC1A, ADCY3, ADIPOR2, PRKAB1, PRKAG2, ATF2, ATG101, EIF4E2, RPS6KB2, CREB3L1, IRS1, ADCY8, ADIPOR1
Column: 12864_2021_8126_MOESM3_ESM.xlsx-LongevityReg-Logevity_regulating_pathways

Genes (95): COL6A3, COL4A2, KCNQ1, CPA3, CTRB2, SLC36A3, COL10A1, SLC38A2, COL18A1, CTRL, KCNN4, SLC1A1, PRCP, COL21A1, MEP1B, XPNPEP2, ACE2, FXYD2, SLC36A4, COL17A1, COL4A4, COL5A3, COL11A2, SLC3A1, CPB1, SLC36A2, ELN, SLC15A1, PRSS2, PGA4, SLC7A7, COL6A1, CELA2A, PGA3, ATP1A1, KCNJ13, COL24A1, COL27A1, CELA3B, DPP4, COL14A1, SLC7A9, SLC3A2, COL15A1, MEP1A, COL5A2, COL22A1, COL6A6, SLC8A2, COL1A2, COL1A1, KCNE3, COL4A6, COL6A2, COL4A3, SLC9A3, COL28A1, COL4A5, SLC7A8, CPA2, ATP1B4, KCNK5, PGA5, COL9A1, SLC8A1, CPB2, ATP1B3, COL4A1, COL11A1, MME, CTRB1, ATP1A2, COL9A2, SLC6A19, COL12A1, PRSS1, ATP1A4, COL9A3, PRSS3, ATP1B1, SLC8A3, SLC36A1, COL5A1, COL13A1, CELA3A, ATP1B2, COL3A1, SLC16A10, SLC1A5, CPA1, CELA2B, COL7A1, ATP1A3, COL2A1, COL6A5
Column: 12864_2021_8126_MOESM3_ESM.xlsx-ProteinDigestionAbs-Protein_digestion_and_absorption

Genes (97): AKT1, PIK3R1, PLAU, MAPK3, MDM2, CCNE1, ZEB1, CDKN1B, CREB5, PIK3CA, E2F1, PIK3R2, NFKBIA, HSP90AB1, BCL2, PTEN, FGFR2, PIK3R3, PDPK1, MAP2K1, MTOR, MAPK1, SPINT1, CASP9, PDGFD, RAF1, HSP90B1, RB1, PDGFA, SOS2, PDGFB, FOXO1, PIK3CD, CHUK, PLAT, GSK3B, PDGFRA, MMP9, RELA, GSTP1, TMPRSS2, E2F3, CREB3L1, AKT3, CREB3L3, INS, IKBKG, ERG, IGF1, PDGFC, BAD, INSRR, NKX3-1, EGF, ERBB2, GRB2, CCND1, LEF1, E2F2, TCF7L1, ARAF, CREB3, NRAS, FGFR1, CTNNB1, PDGFRB, TGFA, HRAS, HSP90AA1, CCNE2, TCF7, ETV5, CDK2, CREB1, CREBBP, MAP2K2, PIK3CB, BRAF, IKBKB, EGFR, AR, SOS1, AKT2, CREB3L2, CDKN1A, KLK3, ATF4, MMP3, KRAS, IL1R2, TCF7L2, TP53, NFKB1, SRD5A2, IGF1R, EP300, CREB3L4
Column: 12864_2021_8126_MOESM3_ESM.xlsx-ProstateCancer-Prostate_Cancer

Genes (330): LAMA5, WNT2B, PIK3CD, SCRIB, ATP6AP1, WNT6, THBS2, PPP2R3A, NOTCH4, IKBKE, JAG1, TRADD, EIF2AK2, PIK3CB, CSNK1A1L, BAD, TNFRSF1A, MAML3, WNT16, RELA, TICAM1, RBPJL, FZD5, CREB3L4, RBL1, WNT9A, THBS1, WNT2, CSNK1A1, CREB3, VEGFA, NOTCH1, CCNE2, MX1, COL1A2, SOS1, TNC, CHUK, HEY2, OASL, VTN, PPP2R5E, HDAC2, FZD1, HLA-C, MAML1, HLA-A, TNN, ATP6V1E2, FZD4, TBK1, PIK3CA, FAS, CCNA2, ATP6V1G2, PIK3R1, TCF7L2, MAPK3, ITGA3, RHEB, ATP6V1C1, TBPL2, FZD2, MAGI1, PRKCZ, ITGB1, FZD3, NOTCH2, ATP6V1G3, PARD3, HDAC1, GNAS, COL2A1, RAF1, PRKACB, PPP2R5B, IKBKB, PTGER4, LAMB4, ITGB4, IFNA13, COL6A2, CREB3L3, THBS3, NOTCH3, KRAS, TERT, AKT2, MAML2, CRB3, ATP6V1C2, ITGB3, NHERF1, FASLG, DVL1, AKT1, EIF4EBP1, COL9A1, COL4A2, PTK2, COL4A5, COL4A3, NFX1, IFNA21, TSC1, DLG2, COL6A6, RFNG, TNF, GSK3B, ATP6V0B, IFNA17, RBL2, ATR, HES5, RBPJ, RPS6KB2, PALS1, ITGA8, DLG1, BAX, ATP6V1H, WNT1, PSMC1, IKBKG, WNT9B, E2F1, WNT7B, IFNA6, COL4A6, EGFR, CHD4, WNT5B, WNT8B, ATP6V1G1, ITGAV, TSC2, PPP2R5D, PIK3R2, HES6, APC2, IFNA10, EP300, APC, PPP2R3C, LAMC3, ITGB8, CTNNB1, AKT3, PRKCI, DVL2, FOXO1, FZD8, ATP6V1E1, AXIN2, CREBBP, IFNA5, THBS4, CDKN1B, ATP6V0A1, CREB3L1, TUBG2, ATP6V0D1, PPP2R2C, COL6A3, IBSP, TCF7L1, ISG15, PKM, TBP, PPP2R1B, IFNA1, IFNA14, FZD9, COL1A1, IFNA2, ITGA5, MDM2, TCF7, CCND1, GRB2, WNT5A, ITGA11, SOS2, PARD6G, ITGB7, JAK1, MAP2K2, WNT4, IRF1, COL4A1, LAMA2, CDKN1A, IRF9, PPP2R2B, CDK4, CREB1, HES2, PARD6B, ATP6V0A2, WNT11, CREB5, PPP2R5C, HEY1, CCND2, BAK1, COL6A5, EGF, IFNA4, FZD6, WNT3, ATP6V0D2, HES4, CHAD, RELN, LAMC1, TP53, WNT3A, ATP6V1B2, IFNAR1, ATP6V0A4, HEYL, CDK2, LAMB1, IFNA7, STAT1, ITGA2B, IFNB1, HES3, HLA-G, WNT10A, ATP6V1D, RB1, PARD6A, FZD7, HLA-B, ITGB5, BCAP31, ITGB6, ITGA10, TLR3, VWF, SPP1, NRAS, LAMB2, CDC42, TRAF3, LAMC2, PIK3R3, LAMB3, IFNA16, CASP3, NFKB1, HRAS, ATP6V0E2, ATM, TCIRG1, COL9A3, COMP, CCNA1, TYK2, CCNE1, PXN, ATP6V1F, FADD, ATP6V0E1, PRKACA, CDK6, ATP6V1B1, ITGA4, WNT7A, ITGA6, UBE3A, COL9A2, ITGA1, LAMA1, PTEN, PPP2R1A, HLA-E, PDGFRB, ITGA9, IFNA8, FN1, PTGS2, CASP8, IRF3, RPS6KB1, UBR4, CCND3, AXIN1, PRKACG, MAPK1, LAMA3, IFNAR2, COL6A1, HES7, HES1, COL4A4, PPP2CB, PATJ, CREB3L2, MAP2K1, TUBG1, ITGA7, DLG3, TBPL1, FZD10, PPP2R2A, WNT10B, PPP2R5A, ATP6V0C, PPP2R3B, PSEN1, ATP6V1A, DVL3, ITGA2, MTOR, TNXB, HLA-F, PPP2R2D, MFNG, TNR, LAMA4, PPP2CA, LLGL1, LFNG, LLGL2, WNT8A, TADA3, STAT2
Column: 12864_2021_8126_MOESM3_ESM.xlsx-HumanPapillomVirInf-Human_papillomavirus_infection

Genes (99): SPDYE1, SPDYE6, CPEB4, PRKACA, MAD2L1, SPDYE5, MAPK8, MAPK1, CDC23, CDC16, ADCY2, CDC26, RPS6KA1, SPDYE17, CDK2, ANAPC4, SPDYA, HSP90AA1, MAP2K1, AURKA, SPDYE18, CCNA2, ANAPC11, ADCY1, CDC27, MOS, PKMYT1, CPEB1, CDK1, ANAPC13, RPS6KA6, ADCY7, GNAI2, PIK3R2, BUB1, MAPK14, KIF22, CDC25C, PRKACB, PIK3CA, CCNB3, AKT3, MAPK12, CCNB1, CCNB2, CPEB3, ADCY8, BRAF, SPDYE3, RPS6KA3, MAPK11, PRKACG, MAD1L1, PGR, CCNA1, MAPK13, ADCY3, ANAPC7, MAD2L2, SPDYE2, MAPK9, FZR1, HSP90AB1, PIK3R1, ARAF, PLK1, IGF1R, AKT2, INS, ANAPC2, PDE3B, CPEB2, SPDYE2B, IGF1, RAF1, SPDYE16, PIK3CD, MAPK3, PIK3R3, ADCY6, SPDYE11, MAPK10, RPS6KA2, ADCY4, ADCY9, ANAPC1, PIK3CB, SPDYC, SPDYE4, GNAI1, ANAPC5, KRAS, ADCY5, ANAPC10, STK10, GNAI3, CDC25B, CDC25A, AKT1
Column: 12864_2021_8126_MOESM3_ESM.xlsx-OOcyteMaturation-Progesterone-mediated_oocyte_maturation

Genes (100): ASIC5, PPP1CA, PIK3R3, JMJD7-PLA2G4B, ASIC1, PRKCG, PPP1CB, PRKACG, BDKRB2, MAPK11, PLA2G4A, PLCB3, NGF, ALOX12, PLA2G4D, IGF1, CALM1, CALML6, CALML4, PLCB4, MAPK10, PLA2G4E, ADCY6, PIK3CD, PIK3CB, TRPV1, ADCY2, ADCY1, ADCY5, PLA2G4B, NTRK1, PLCG1, PTGER4, PRKCH, IL1R1, MAPK13, MAPK8, CYP2J2, P2RY2, CAMK2D, CAMK2G, TRPM8, PTGER2, PLCB2, PIK3R1, PLCG2, MAPK9, HRH1, MAPK12, PPP1CC, TRPV4, CAMK2A, HTR2A, MAPK14, ADCY8, TRPV3, KNG1, ADCY3, HTR2C, CYP4A22, PRKACB, CALM3, MAP2K3, ITPR1, ADCY4, ITPR3, BDKRB1, CALM2, MAP2K6, ITPR2, PRKCE, CALML3, PRKCD, PLCB1, HTR2B, TRPA1, IL1RAP, PIK3CA, PRKCB, ADCY9, ASIC4, IL1B, CAMK2B, TRPV2, PIK3R2, PLA2G6, PLA2G4F, ASIC2, PRKCA, ASIC3, F2RL1, SRC, CYP4A11, GNAQ, ADCY7, PLA2G4C, PRKACA, CALML5, PRKCQ, GNAS
Column: 12864_2021_8126_MOESM3_ESM.xlsx-InflamatoryReginTFRChannels-Inflammatory_mediator_regulation_of_TRP_channels

Genes (109): ENO4, MAP2K2, ARNT, EDN1, EGF, IFNGR1, IGF1R, AKT3, MAPK1, IL6, PRKCG, TIMP1, RPS6KB2, IL6R, MAP2K1, PDK1, VHL, PRKCA, INSR, ENO1, IFNGR2, PIK3CA, PDHA2, ERBB2, EGLN3, EGFR, IGF1, SLC2A1, PFKP, PLCG2, PIK3CB, BCL2, PFKL, ELOC, EIF4E2, TLR4, PFKFB3, NOS2, CDKN1B, TF, LDHB, CAMK2D, EPO, EGLN2, RBX1, RELA, INS, ENO2, EGLN1, MKNK1, PIK3R1, CREBBP, PRKCB, EIF4E, HK2, ANGPT4, NFKB1, ALDOB, NOS3, PDHA1, PIK3CD, PGK1, PIK3R3, HK3, HKDC1, PGK2, LDHA, STAT3, MKNK2, EIF4E1B, ALDOA, CAMK2G, RPS6, LTBR, RPS6KB1, GAPDH, LDHC, AKT1, MTOR, PFKM, IFNG, NPPA, HMOX1, EIF4EBP1, SERPINE1, VEGFA, ELOB, LDHAL6A, MAPK3, TEK, AKT2, ANGPT2, PLCG1, LDHAL6B, CAMK2B, PDHB, CDKN1A, ENO3, FLT1, PIK3R2, CUL2, CYBB, TFRC, HK1, EP300, ANGPT1, ALDOC, HIF1A, CAMK2A
Column: 12864_2021_8126_MOESM3_ESM.xlsx-HIF-1signaling-HIF-1_signaling_pathway

Genes (96): HRAS, PRKACB, FOS, NOTCH4, NCOR1, ADCY8, MDM2, BIK, MAPK14, NOTCH1, BAX, ERBB2, AKT3, ADCY9, MTOR, ABCB11, DLL4, SOS1, MAPK10, ADCY3, MAPK12, E2F2, KRAS, BAD, CARM1, SHC2, MAP2K2, BRAF, JAG2, IGF1, SHC4, HBEGF, ADCY4, CDKN1A, NCOA3, MED1, SP1, PIK3CD, CYP2D7, PRKACA, SHC3, MMP9, CCND1, EGFR, MAPK11, DLL1, E2F3, ADCY7, MAPK3, PIK3R2, AKT2, JUN, IGF1R, TP53, GRB2, SOS2, GNAS, MAP2K1, ADCY6, ESR1, MAPK9, NOTCH3, PIK3CB, RPS6KB1, ARAF, PRKACG, JAG1, RAF1, PIK3R1, NRAS, SHC1, ADCY5, PIK3CA, AKT1, PTK2, CDKN2A, ADCY1, MAPK8, PIK3R3, MMP2, E2F1, MAPK13, ESR2, GPER1, CYP2D6, CDKN2C, SRC, RPS6KB2, MAPK1, ADCY2, DLL3, NOTCH2, BCL2, CDK4, RB1, CDKN1B
Column: 12864_2021_8126_MOESM3_ESM.xlsx-EndocrineResistance-Endocrineresistance

Genes (108): SLC2A1, PIK3CD, TNF, MLXIP, PIK3R1, SLC27A3, MLXIPL, PYGM, PCK1, PTEN, PRKCD, PRKCQ, MLX, IKBKB, ACACB, SLC2A4, OGA, RPS6KA6, RPS6KA1, INSR, PPP1R3C, RPS6KB2, GYS1, PRKAB1, PPP1CA, CREB3L4, IL6, CRTC2, PRKAA2, PPP1R3B, PIK3R2, PPP1R3E, PPARGC1B, TNFRSF1A, IRS2, RPS6KA2, PRKCE, PIK3CA, RPS6KB1, SLC2A2, SLC27A6, CREB3L1, PPARA, GSK3B, CREB1, RPS6KA3, CREB3, NOS3, AKT3, G6PC2, PRKAB2, PDPK1, GYS2, PYGB, CPT1A, CD36, TBC1D4, AGT, PTPA, CREB3L2, PPP1R3D, SLC27A1, INS, PTPN11, MAPK8, GFPT2, SREBF1, NR1H2, NR1H3, PIK3CB, PPP1CB, GFPT1, NFKB1, MTOR, RELA, AKT1, AKT2, G6PC3, OGT, MAPK9, PRKAA1, PYGL, MAPK10, G6PC1, PPP1R3A, SOCS3, FOXO1, CREB3L3, CPT1B, PTPRF, PRKAG2, IRS1, PIK3R3, PTPN1, SLC27A5, NFKBIA, CREB5, PRKCZ, PRKAG1, TRIB3, SLC27A2, SLC27A4, PPARGC1A, PRKCB, PRKAG3, PCK2, PPP1CC, STAT3
Column: 12864_2021_8126_MOESM3_ESM.xlsx-InsulinResistance-Insulin_resistance

Genes (124): PPP1CC, MAPK13, COL1A1, ITGA2, MYLK2, FYN, LCP2, PIK3R5, ITPR2, LYN, F2, ARHGEF1, ROCK2, MYL12B, PIK3R6, SRC, VASP, JMJD7-PLA2G4B, ITGA2B, PLA2G4D, RHOA, GNA13, F2RL3, MAPK14, P2RX1, PIK3R1, PIK3CA, PIK3CD, FGA, ADCY8, GUCY1A2, RASGRP1, P2RY12, PPP1R12A, PLCB4, ADCY4, PRKACB, ITGB1, GP1BB, GNAI2, FCGR2A, ADCY9, PRKACA, ITPR3, ADCY1, PRKG1, MAPK11, PLCB2, PLA2G4F, ADCY6, ITPR1, PLA2G4B, PLCB3, GNAI1, PLCB1, PRKG2, SNAP23, PRKCZ, GP9, MAPK3, ADCY5, FGB, STIM1, ITGB3, PTGIR, GNAQ, GP6, TLN1, TBXA2R, PLA2G4E, AKT2, PRKCI, MAPK12, MYLK4, PIK3R2, ARHGAP35, ACTB, RAP1A, PLA2G4A, ADCY2, SYK, P2RY1, GUCY1B1, GP5, AKT3, MYL12A, PRKACG, AKT1, APBB1IP, VAMP8, PPP1CB, PIK3CB, RASGRP2, TBXAS1, ADCY3, GNAS, MAPK1, PIK3CG, PLA2G4C, GUCY1A1, ROCK1, GNAI3, NOS3, ADCY7, F2R, ACTG1, FCER1G, PIK3R3, FGG, MYLK, PTGS1, ORAI1, BTK, PLCG2, PPP1CA, TLN2, VWF, FERMT3, COL3A1, COL1A2, ARHGEF12, GP1BA, MYLK3, RAP1B
Column: 12864_2021_8126_MOESM3_ESM.xlsx-Platelet_actrivation-Platelet_activation

Genes (124): MCM4, CDC14B, ZBTB17, HDAC1, CCNB1, RAD21, WEE1, E2F1, ORC1, SMC3, MCM6, YWHAQ, CDC20, MAD2L2, CREBBP, CHEK2, CDC14A, E2F5, SKP2, CDK6, ANAPC5, ORC2, TGFB3, CDKN2B, YWHAB, ANAPC10, CDK7, CCNH, TGFB2, ANAPC4, MCM5, STAG2, MCM7, CDC26, ABL1, YWHAG, RB1, CDK1, ANAPC13, ORC3, E2F4, DBF4, CCNA1, BUB1B, PRKDC, CDC7, CCND2, BUB3, MCM2, BUB1, CCNE2, SKP1, TFDP2, E2F2, CCNE1, MCM3, CCND3, PTTG1, ORC6, WEE2, HDAC2, EP300, CDC45, ANAPC2, RBX1, SMC1A, ANAPC11, CDC6, CCNB3, SMAD2, SMAD4, ORC4, CDKN2A, PCNA, PKMYT1, CDC16, SFN, CDC25C, E2F3, CDC27, CDC23, CCNB2, CDC25A, ANAPC7, MAD2L1, MYC, CDKN1C, MAD1L1, CHEK1, ATR, GADD45G, CCND1, MDM2, CUL1, ATM, CDK4, SMAD3, GADD45A, YWHAE, RBL2, CCNA2, FZR1, TFDP1, CDKN2C, CDKN2D, GADD45B, YWHAH, CDKN1B, RBL1, PTTG2, CDC25B, CDK2, CDKN1A, ORC5, GSK3B, ANAPC1, STAG1, TGFB1, ESPL1, SMC1B, TTK, YWHAZ, TP53, PLK1
Column: 12864_2021_8126_MOESM3_ESM.xlsx-CellCycle-CellCycle

Genes (138): IFNB1, CSNK2B, MAPK8, FADD, HSPA1L, TP53, IFNA14, NFKBIA, CLEC4M, AKT1, CSNK2A3, IRAK1, CDKN1B, RIGI, NFKBIB, IFNA17, TRADD, IL2, JUN, CHUK, IFNA8, TRAF6, IRF3, CDK4, BBC3, CASP9, STAT2, TP73, IRF7, PIK3CA, GSK3B, PIK3R2, CCND2, CSNK2A1, RAB9A, TLR4, CD46, JAK3, EIF2AK1, HSPA8, CSNK2A2, TAB2, AKT3, CDK2, IL1B, FASLG, IFNA7, EIF2AK2, OAS2, STAT5B, PIK3R3, MAP3K7, IFNA6, OAS3, IL2RG, MX1, IL2RB, RELA, CCND3, IL12A, BAK1, TYK2, RCHY1, IL12B, IFNA5, MSN, HSPA2, STAT3, TRAF3, BID, CASP8, IFNAR2, TNFAIP3, IL6, IFNA2, CASP3, IFNA21, MAPK9, IFNA4, IRF9, IRAK4, IL2RA, HSPA1B, IFNA1, TLR2, PIK3R1, CD3E, BCL2L1, IFNA10, HSPA1A, NFKB1, CD28, EIF2AK4, RACK1, IFNAR1, CYCS, IKBKG, EIF3H, CD209, FAS, TLR7, CCND1, PIK3CB, PIK3CD, BCL2, APAF1, MAPK10, SLAMF1, IFNA13, ADAR, CD3D, CDK6, STAT1, IFIH1, FOS, FCGR2B, BAX, EIF2AK3, CD3G, RAB9B, JAK1, IKBKE, IKBKB, EIF2S1, CCNE2, TBK1, OAS1, IL1A, MYD88, MAVS, STAT5A, IFNA16, CCNE1, TLR9, CBLB, BAD, HSPA6, AKT2
Column: 12864_2021_8126_MOESM3_ESM.xlsx-Measles-Measles_Virus_Infection

Genes (139): PDE3B, PRKCI, CBL, CALML3, PYGL, PRKAR1B, PPP1R3A, SREBF1, INS, G6PC1, MTOR, SHC4, PRKACB, RAPGEF1, ELK1, BRAF, INPP5K, PIK3R1, IKBKB, PPP1R3D, PRKAR1A, SOCS1, GYS2, CALML5, PRKAB1, CRKL, INPP5J, CALM1, EIF4EBP1, EIF4E, FLOT2, AKT1, HKDC1, AKT2, PRKACA, CALM2, INSR, KRAS, MAPK3, GSK3B, PHKG2, HK2, SOCS2, PPP1CA, PIK3CB, CALML6, HK1, TSC2, RAF1, TSC1, GYS1, PIK3R3, PYGM, PIK3CA, PHKA1, SOS1, PIK3R2, PRKACG, PKLR, SLC2A4, CBLB, IRS4, HRAS, MAPK10, AKT3, PPP1R3E, FLOT1, LIPE, PTPRF, INPPL1, IRS2, MAPK8, PRKAR2A, PPARGC1A, CALM3, G6PC3, IRS1, MAPK9, PPP1CB, SOS2, SHC3, SORBS1, SH2B2, PRKAR2B, PTPN1, RPTOR, FASN, ACACB, PCK2, GCK, PHKA2, FBP2, ACACA, INPP5A, EIF4E1B, PPP1R3C, NRAS, EIF4E2, PYGB, TRIP10, MKNK2, PPP1R3F, PIK3CD, RPS6, RHOQ, GRB2, PRKAB2, CALML4, PRKAA1, G6PC2, PRKAG1, RPS6KB1, FBP1, BAD, MAPK1, MKNK1, PRKCZ, PDPK1, PPP1CC, MAP2K1, SOCS3, RHEB, SHC2, PRKAG3, ARAF, EXOC7, SOCS4, CRK, HK3, PHKG1, PRKAG2, FOXO1, PRKAA2, PCK1, PHKB, RPS6KB2, MAP2K2, PPP1R3B, SHC1
Column: 12864_2021_8126_MOESM3_ESM.xlsx-InsulinSign-Insulin_Signaling_Pathway

Paper: PMC8665548 (part 3 of 6)
